Gene lists read by software from the paper's tables and supplementary files (Rummagene). Names were converted to human gene symbols, whatever the organism studied; row order is not kept.

Genes (19): ATRX, POLQ, RTEL1, BRIP1, RECQL, RECQL4, FBH1, WRN, HFM1, HELB, BLM, RECQL5, FANCM, PIF1, SLFN11, DNA2, PARPBP, FIGNL1, HELQ
Column: genes-11-00498.nxml--Gene
Caption: steps of recombination, and also for regulation of the rate and outcomes of recombination (**Table 1**)  Helicases involved in Homologous RecombinationRecQSgs1BLMWRNRECQL1RECQL4RECQL5UvrDSLFN11Srs2FBH1PARIHELBFANCJRTEL1DNA2FANCMMph1POLQHELQHFM1RAD54Fun30Promotes End ResectionRegulates End Resection, Replication Fork Reversal, Holliday Junction Migration, Strand AnnealingHistone H3.3 Replacement, Post-Synaptic RegulationMCM8-9FIGNL1PIF1

Paper: PMC7290689
